Paper: PMC12074767
Source: Rummagene, which extracts columns of genes from supplementary tables. Genes are given as human symbols even where the study used another organism, and not in the table's order.

Column: JAH3-14-e037640-s001.pdf-0-Gene
Genes (9): GAPDH IL6 NDUFAB1 NDUFB5 NDUFS1 NDUFS4 NDUFS8 NDUFV1 NDUFV2
